Paper: PMC13521827 (part 2 of 2)
Gene lists read by software from the paper's tables and supplementary files (Rummagene). Names were converted to human gene symbols, whatever the organism studied; row order is not kept.

Column: Table5.xlsx-PolyIC_Dolan_MJ_et_al_2023-Unnamed_2
Genes (58): ABCG1 ABHD12 ANXA4 ASAP1 ATF3 BCL2A1 CCL20 CD36 CD83 CDKN1A CEBPB CREBRF CXCL16 CXCL8 DUSP4 FNIP2 GADD45B GATM GNB4 HIF1A HSD17B14 IDI1 IL4I1 IQGAP2 KCTD12 LGMN LIPA LITAF MAFB MERTK MSR1 MT2A MYO1E NAMPT NCEH1 NINJ1 OLR1 PHLDA1 PLAUR PLXNC1 RALA RAP2B RASGRP3 RNF149 SAMSN1 SAT1 SCARB2 SLAMF8 SLC15A3 SNX6 SOD2 STARD4 TLR2 TMEM123 TNFAIP2 TNFRSF14 TNFRSF1B ZEB2

Column: Table5.xlsx-PolyIC_Dolan_MJ_et_al_2023-Unnamed_5
Genes (31): ACOT7 AP1S2 BAZ1A BTG2 CCL2 CDKN1A CDKN2C ENY2 EZH2 FAM111A HERC5 ID2 IDI1 IFI16 IRF2BP2 KLF6 MASTL MCUB PLAC8 PPA1 PSME2 RGS16 RMI2 RUNX3 SCLT1 SMCHD1 TOP1 TRIM59 UBE2S ZFP36L2 ZNF367

Column: Table5.xlsx-PolyIC_Dolan_MJ_et_al_2023-Unnamed_8
Genes (42): AP1S2 BID BTG1 CCND3 CD83 CDKN1C CIITA CSF2RA CXCL16 EHD1 ETS2 FAM107B FGR GCA GPRIN3 GPX3 HLA-E IER5 IFITM2 IL10RA IL1B IL1RN IL7R LAMP3 NAMPT PHLDA1 PLAC8 PLSCR1 PNRC1 PPA1 PSMB9 PSME2 RALA RGS16 RUNX3 SAT1 SERPINB9 SYTL3 TMCC3 TOP1 TXNIP TYMP

Column: Table5.xlsx-PolyIC_Dolan_MJ_et_al_2023-Unnamed_11
Genes (15): ATP2B1 BST2 CCND1 CIITA CSF2RA GATM ID2 IDI1 IFI6 LITAF OLR1 PHLDA1 PLSCR1 PPA1 RUNX3

Column: Table5.xlsx-PolyIC_Dolan_MJ_et_al_2023-Unnamed_14
Genes (64): APOL6 BST2 CCL2 CHMP5 CMPK2 DDX60 DDX60L DTX3L EIF2AK2 EPSTI1 GMPR HELZ2 HERC5 HERC6 HLA-E IFI16 IFI35 IFI44 IFI44L IFI6 IFIH1 IFIT5 IFITM2 IRF7 ISG15 ISG20 LAP3 LGALS9 MT2A MX1 MX2 NMI NT5C3A OAS1 OASL PARP14 PARP9 PLSCR1 PML PNPT1 PPM1K PSMB9 PSME2 RIGI RSAD2 SAMD9 SAMD9L SP110 STAT1 STAT2 TENT5A TNFSF10 TNFSF13B TRIM14 TRIM25 TRIM5 TRIM56 TYMP UBE2L6 UNC93B1 USP18 XAF1 XRN1 ZC3HAV1

Column: Table7.xlsx-Classification-Supplementary_Table_S7_Transcriptional_regulatory_network_and_functional_classification_of_HIV-1-induced_transcripts
Genes (64): ABCB1 AHR AKR1B1 AURKA BIRC3 BIRC5 CCNB1 CCND1 CD82 CXCL1 CXCL2 CXCL5 CXCL8 DKK1 DPYSL2 E2F1 EGR1 ELMO3 EPHA2 FOS FOSL1 HAS2 HBA1 HBA2 HBEGF HDAC1 HMGA1 HMGA2 ICAM1 ID1 IER3 IL1B IL6 ITGA2 JUN KIF2C KLF2 KLF4 LDLR MFSD2A MT2A NFKB1 NFKB2 NKX3-1 NR4A1 NT5E ODC1 PLAUR PLK1 PLK3 PPARG RACGAP1 RELA RELB RGS4 SERPINE1 SLC9A2 SOX7 SP1 TERT TP53 TRAF2 UBE2S VEGFA

Column: Table8.xlsx-Sheet1-Supplementary_Table_S8_Analysis_of_HIV-1-induced_transcripts_annotated_as_pro-inflammatory_mediators_according_to_Gene_Ontology_clustering_from_RNA-seq_data
Genes (989): ABCC1 ABCD1 ABCD2 ABCF1 ABHD12 ABHD17A ABHD8 ACER3 ACKR3 ACOD1 ACSL1 ACTN4 ACVR1 ADA ADAM10 ADAM17 ADAM8 ADAMTS12 ADAR ADCY1 ADCY7 ADCY8 ADGRE2 ADGRE5 ADIPOR1 ADIPOR2 ADM ADORA1 ADORA2B AFAP1L2 AGER AGPAT1 AGPAT2 AGR2 AGT AGTR1 AHR AIF1 AIM2 AIMP1 AKNA AKT1 ALOX15 ALOX5 ALOX5AP ANGPT1 ANO6 ANXA1 ANXA4 AOAH AOC3 AP3B1 APIP APOE APOL2 APOL3 APP APPL1 APPL2 AREL1 ARG1 ARMH4 ARNT ASH1L ASS1 ATAT1 ATRN AXL AZI2 B4GALT1 BAD BAP1 BBS2 BBS4 BCL6 BCL6B BCR BIRC2 BIRC3 BIRC7 BLNK BMP2 BMP6 BMPR1B BPGM BRD4 BST1 BTK C1QTNF12 C1QTNF4 C2CD4A C3 C3AR1 C4A C4B C5 C5AR1 C5AR2 CACTIN CALHM2 CAMK1D CAMK2N1 CAMK4 CARD14 CARD18 CARD8 CARD9 CASP1 CASP3 CASP4 CASP5 CASP6 CASP8 CAV1 CBL CCDC3 CCDC39 CCL16 CCL17 CCL19 CCL2 CCL20 CCL21 CCL23 CCL24 CCL25 CCL26 CCL28 CCL7 CCN3 CCN4 CCR10 CCR2 CCR3 CCR7 CCR8 CCRL2 CD14 CD163 CD180 CD200 CD200R1 CD200R1L CD24 CD28 CD2AP CD36 CD4 CD40 CD40LG CD44 CD47 CD5L CD6 CD70 CD74 CD81 CD96 CDC37 CDH5 CDK5R1 CDO1 CEBPB CELA1 CELF1 CERS6 CHI3L1 CHIA CHID1 CHRNA7 CHST1 CHST2 CHUK CIB1 CIITA CISH CLDN18 CLEC7A CLOCK CLU CMKLR1 CNOT7 CNOT9 CNR2 CNTF CNTFR COL6A1 COMMD7 CPNE1 CPTP CR2 CREB3L3 CREBRF CRH CRHBP CRLF1 CRLF2 CSF1 CSF1R CSF2 CSF2RA CSF2RB CSF3 CSF3R CSNK1A1 CSRP3 CST7 CTNNBIP1 CTR9 CTSC CUEDC2 CUL3 CX3CL1 CXCL1 CXCL12 CXCL13 CXCL2 CXCL3 CXCL5 CXCL6 CXCL8 CXCL9 CXCR1 CXCR2 CXCR3 CXCR4 CXCR5 CYBA CYLD CYP19A1 CYSLTR1 DAB2IP DAGLA DAGLB DCST1 DDX3X DEFB114 DHX33 DHX9 DICER1 DNAJA3 DNASE1 DNASE1L3 DOK1 DPEP1 DPP9 DROSHA DSG2 DUOX1 DUOX2 DUOXA1 DUOXA2 DUSP10 EBI3 ECM1 EDA EDA2R EDAR EDN1 EDN2 EDNRB EGR1 EIF2AK1 EIF2AK2 EIF4E2 EIF5A ELF3 ELF4 ELP6 ENPP3 EPG5 EPHA2 EPHB2 EPOR EREG ESR1 ETS1 EXT1 EXTL3 EZH2 F11R F12 F2 F2R F2RL1 F3 F8 FADD FADS2 FAM114A1 FAM3C FAM76B FANCA FANCD2 FAS FASN FBXL2 FBXO21 FCER1A FCER1G FCGR2A FCGR2B FCGR3B FCHSD1 FEM1A FER FFAR4 FGR FKRP FLT3 FN1 FNDC4 FOLR2 FOS FOSL1 FOSL2 FOXC1 FOXO3 FOXP1 FOXP3 FPR1 FURIN FXR1 FYN FZD4 GAS6 GATA3 GBP1 GBP2 GBP3 GBP5 GFI1 GGT1 GGT5 GHR GHSR GIGYF2 GNAS GPR108 GPR35 GPR68 GPRC5B GPS2 GPSM3 GPX1 GREM2 GRN GSDMA GSDMB GSDMC GSDMD GSDME GSTP1 HAVCR2 HAX1 HBA1 HBA2 HBB HCK HCLS1 HDAC4 HDAC5 HDAC9 HGF HIF1A HIPK1 HK1 HLA-DRB1 HLA-E HMGB1 HMGB2 HMOX1 HNRNPA0 HPX HRH1 HRH4 HSPA12A HSPA1A HSPA1B HSPA8 HSPG2 HTR2A HYAL1 HYAL2 HYAL3 IER3 IFI16 IFI27 IFI35 IFIH1 IFITM2 IFNA1 IFNA4 IFNA5 IFNA8 IFNAR1 IFNB1 IFNGR1 IFNGR2 IFNL1 IFNL2 IFNLR1 IFNW1 IGF1 IKBKB IKBKE IKBKG IL10RA IL10RB IL11 IL11RA IL12RB1 IL12RB2 IL13RA1 IL13RA2 IL15 IL15RA IL16 IL17B IL17C IL17D IL17F IL17RA IL17RB IL17RC IL17RD IL17RE IL17REL IL18R1 IL18RAP IL1A IL1B IL1R1 IL1R2 IL1RAP IL1RAPL2 IL1RN IL20 IL20RA IL20RB IL21 IL21R IL22 IL22RA1 IL23A IL23R IL27 IL27RA IL2RA IL2RB IL3 IL31RA IL33 IL34 IL36B IL36G IL36R IL37 IL3RA IL4 IL4R IL5RA IL6 IL6R IL6ST IL7 IL7R IL9 ILK INHBA IRAK1 IRAK2 IRAK3 IRAK4 IRF3 IRF5 IRF7 IRGM IRS1 ISG15 ISL1 ITCH ITGAL ITGAM ITGB1 ITGB2 ITGB6 JAGN1 JAK1 JAK2 JAK3 JAM3 JUN KCNJ8 KCNK13 KCNK6 KDM4D KDM6B KIT KLF4 KLKB1 KLRG1 KPNA6 KRAS KRT16 KRT18 KRT8 LACC1 LAMP2 LAPTM5 LARGE1 LATS1 LATS2 LBP LCN2 LDLR LEP LEPR LETMD1 LGALS1 LGALS2 LGALS9 LIAS LIFR LILRA1 LILRA2 LILRB4 LIMS1 LIPA LOXL3 LPCAT3 LPL LRFN5 LRP1 LRP8 LRRK2 LSM14A LTB4R LY86 LY96 LYN LYZ MAP2K3 MAP3K20 MAP3K7 MAP3K8 MAPK1 MAPK13 MAPK14 MAPK3 MAPK7 MAPK8 MAPK9 MAPKAPK2 MAPT MARK4 MAS1 MAVS MBL2 MCPH1 MDK MED1 MEFV METRNL METTL3 MFHAS1 MGLL MGST2 MIB2 MIMS2 MKKS MKRN2 MMP12 MMP25 MMP26 MMP3 MMP8 MMP9 MPL MST1R MT3 MTOR MUL1 MVK MX1 MYD88 NAGLU NAIP NAMPT NAPEPLD NCF1 NDFIP1 NDP NDST1 NEK7 NFAM1 NFATC3 NFATC4 NFE2L1 NFE2L2 NFKB1 NFKBIA NFKBIB NFKBIZ NFX1 NINJ1 NKG7 NKIRAS1 NKIRAS2 NLRC3 NLRC4 NLRC5 NLRP1 NLRP10 NLRP11 NLRP12 NLRP13 NLRP14 NLRP2 NLRP3 NLRP4 NLRP6 NLRP8 NLRP9 NLRX1 NMI NOD1 NOD2 NOS2 NOTCH1 NOTCH2 NOX1 NOX4 NPY NPY5R NR1D1 NR1D2 NR1H2 NR1H3 NR1H4 NR2C2 NR3C1 NR4A1 NR5A2 NRDC NSMAF NT5E NUMBL NUPR1 OAS1 OASL OGT OLR1 ORM1 ORM2 OSM OSMR OTOP1 OTUD4 OTULIN OXSR1 P2RX1 P2RX7 P4HB PADI2 PAFAH1B1 PALM3 PARK7 PARP14 PARP9 PBK PBXIP1 PDCD4 PDE2A PDGFB PELI3 PF4 PF4V1 PGLYRP1 PGLYRP2 PIAS3 PIAS4 PIK3AP1 PIK3CD PIK3CG PIK3R1 PJA2 PLA2G10 PLA2G2A PLA2G2E PLA2G3 PLA2G4C PLA2G7 PLAA PLCB1 PLCG1 PLCG2 PLD3 PLD4 PLGRKT PLK2 PLP1 PLP2 PLSCR1 PLVAP PNMA1 POLB POMGNT1 POMT2 PPARA PPARD PPARG PPBP PPP1R13L PPP2CB PRCP PRDX5 PRKACA PRKCA PRKCD PRKCQ PRKCZ PRKD1 PRKN PRLR PROC PSEN1 PSG9 PSMA1 PSMA6 PSMB4 PSTPIP1 PTAFR PTGDR PTGER1 PTGER2 PTGER3 PTGES PTGFR PTGIR PTGIS PTGS2 PTK2B PTN PTPN1 PTPN11 PTPN2 PTPN22 PTPN6 PTPRC PTPRJ PXDN PXK PYCARD RAB44 RAC1 RAF1 RASGRP1 RB1 RBM15 RBM47 RBPJ REL RELA RELB RFFL RHBDD3 RHBDF2 RHEX RICTOR RIPK1 RIPK2 RNF113A RNF185 ROBO1 RORA RPS19 RPS6KA4 RPS6KA5 RRAGA RTN4 S100A12 S100A9 S1PR3 SAA1 SAMHD1 SBNO1 SBNO2 SCG2 SCGB1A1 SCN11A SCNN1B SCUBE1 SCYL1 SCYL3 SELENOS SELP SEMA7A SERPINA1 SERPINE1 SERPINF2 SETD4 SETD6 SH2B2 SH2B3 SHARPIN SHPK SIGIRR SIGLEC1 SIGLEC10 SIN3A SIRPA SIRT1 SIRT2 SLAMF8 SLC11A1 SLC18A2 SLC1A1 SLC27A1 SLC39A8 SLIT2 SLIT3 SMAD1 SMAD3 SMAD4 SMO SMPDL3B SNAP23 SNCA SNX4 SNX6 SOCS2 SOCS3 SOCS4 SOD1 SOS1 SP100 SPATA2 SPHK1 SPI1 SPPL2A SPPL2B SRC ST18 STAB1 STAP1 STARD7 STAT1 STAT2 STAT3 STAT4 STAT5A STAT5B STAT6 STK39 STMP1 SYK SYT11 TAB2 TAC1 TAC4 TACR1 TANK TAX1BP1 TBK1 TBKBP1 TBXA2R TCIRG1 TEK TFRC THBS1 THEMIS2 THPO TICAM1 TIFA TIPE2 TIRAP TLR1 TLR10 TLR2 TLR3 TLR5 TLR7 TLR8 TMED2 TMEM258 TMIGD3 TMSB4X TNF TNFAIP3 TNFAIP6 TNFRSF11A TNFRSF11B TNFRSF13C TNFRSF14 TNFRSF18 TNFRSF19 TNFRSF1A TNFRSF1B TNFRSF25 TNFRSF4 TNFSF11 TNFSF13B TNFSF4 TNIP1 TNIP2 TNIP3 TOLLIP TP53 TP73 TRADD TRAF1 TRAF2 TRAF3 TRAF3IP2 TRAF5 TRAF6 TRAIP TREM2 TRIL TRIM11 TRIM14 TRIM21 TRIM41 TRIM44 TRIM45 TRIM55 TRIM56 TRIM65 TRPV1 TRPV4 TSLP TSPAN18 TSPAN2 TTBK1 TTLL12 TUSC2 TXK TXNDC17 TXNIP TYK2 TYRO3 TYROBP UACA UBE2K UFL1 UGCG ULK1 UMOD UNC13D USP18 USP25 USP27X USP29 USP50 VAMP2 VAMP3 VAMP7 VAMP8 VCAM1 VNN1 VPS13A VPS35 VPS54 VRK2 WBP1L WFDC1 WNK1 WNK4 WNT5A XCL1 XCL2 XIAP YAP1 YES1 YTHDF2 YTHDF3 ZBP1 ZC3H12A ZC3H15 ZDHHC1 ZDHHC12 ZDHHC5 ZDHHC9 ZEB2 ZFP36 ZNF580 ZNF675 ZP3

Column: Table9.xlsx-Classification-Symbol
Genes (171): ABCB1 ACAN AQP3 AREG ATF3 ATF4 BACH1 BAMBI BATF3 BBC3 BCL2A1 BCL6 BIRC3 BLTP3A BMP2 BRCA1 BTG2 CA2 CA9 CASP1 CCL2 CCL20 CCNA1 CCND1 CCND3 CD38 CD44 CD82 CD83 CDKN1A CEBPB CFH CFLAR CHAC1 CHEK2 CIITA CSF1 CXCL1 CXCL2 CXCL8 CXCR4 CYP27B1 CYP2J2 DDIT4 DLL4 EDN1 EGR1 ELF4 EPAS1 ERAP1 ESR2 ESRRG ETS2 ETV6 EZH2 FAS FGF2 FLT4 FOS FOXC1 FST GADD45A GADD45G GATA3 GNRH2 GRIN1 GTF2B HBEGF HDAC1 HES1 HIF1A HIPK2 HLA-E HLA-F HRK ICAM1 ID2 IER3 IFI16 IFNB1 IFNLR1 IKBKE IL11 IL1A IL1B IL1R1 IL1RN IL23A IL27 IL6 ING1 IRF7 IRF9 ITGB8 JAK2 JUN KLF2 KLF4 KRT17 MCL1 MICB MMP12 MSR1 MYB MYD88 NAMPT NDRG1 NFKB1 NFKB2 NFKBIA NFKBIZ NKX3-1 NLK NOTCH1 OAS1 OLR1 OPTN PAX5 PGF PGR PLAUR PLK3 PLSCR1 PMAIP1 PML POU2F2 PSMB10 PSMB9 PTGS2 PTN PTPN6 RELA RELB RGS10 RHOB RIPK2 RUNX3 SIRT1 SNAI1 SOCS3 SOD2 STAT1 STAT2 STAT3 STAT4 TAPBP TBXAS1 TERT TLR2 TLR3 TNFAIP3 TNFRSF10A TNFRSF10B TNFRSF1B TNFRSF9 TNFSF10 TNFSF13B TNFSF14 TNIP3 TP53 TP63 TRAF1 TRIM21 TSLP TWIST1 TXNIP VCAM1 VEGFA WT1 XAF1 ZFP36

Column: Table10.xlsx-Sheet1-Supplementary_Table_S10_Analysis_of_poly_I_C_-induced_transcripts_annotated_as_pro-inflammatory_mediators_according_to_Gene_Ontology_clustering_from_RNA-seq_data
Genes (1021): ABCC1 ABCD1 ABCD2 ABCF1 ABHD12 ABHD17A ABHD8 ACER3 ACKR3 ACOD1 ACSL1 ACTN4 ACVR1 ADA ADAM10 ADAM17 ADAM8 ADAMTS12 ADAR ADCY1 ADCY7 ADCY8 ADGRE2 ADGRE5 ADIPOQ ADIPOR1 ADIPOR2 ADM ADORA1 ADORA2B AFAP1L2 AGER AGPAT1 AGPAT2 AGT AGTR1 AHR AIF1 AIM2 AIMP1 AKNA AKT1 ALOX15 ALOX5 ALOX5AP ANGPT1 ANO6 ANXA1 ANXA4 AOAH AOC3 AP3B1 APIP APOD APOE APOL2 APOL3 APP APPL1 APPL2 AREL1 ARG1 ARMH4 ARNT ASH1L ASS1 ATAT1 ATRN AXL AZI2 AZU1 B4GALT1 BAD BAP1 BBS2 BBS4 BCL6 BCL6B BCR BDKRB1 BIRC2 BIRC3 BLNK BMP2 BMP6 BMPR1B BPGM BRD4 BST1 BTK C1QA C1QTNF12 C1QTNF4 C2CD4A C2CD4B C3 C3AR1 C4A C4B C5 C5AR1 C5AR2 CACTIN CALHM2 CAMK1D CAMK2N1 CAMK4 CAMP CARD14 CARD18 CARD8 CARD9 CASP1 CASP3 CASP4 CASP5 CASP6 CASP8 CAV1 CBL CCDC3 CCDC39 CCL1 CCL13 CCL17 CCL18 CCL2 CCL20 CCL21 CCL22 CCL23 CCL24 CCL25 CCL26 CCL28 CCL4 CCL4L2 CCL7 CCL8 CCN3 CCN4 CCR10 CCR2 CCR3 CCR4 CCR7 CCR8 CCRL2 CD14 CD163 CD180 CD200 CD200R1 CD200R1L CD24 CD28 CD2AP CD36 CD4 CD40 CD40LG CD44 CD47 CD5L CD6 CD70 CD74 CD81 CD96 CDC37 CDH5 CDK5R1 CDO1 CEBPA CEBPB CELA1 CELF1 CERS6 CHI3L1 CHIA CHID1 CHRNA7 CHST1 CHST2 CHUK CIB1 CIITA CISH CLDN18 CLEC12A CLEC7A CLOCK CLU CMKLR1 CNOT7 CNOT9 CNR2 CNTF CNTFR COL6A1 COMMD7 CPNE1 CPTP CR2 CREB3L3 CREBRF CRH CRHBP CRLF1 CRLF2 CRP CSF1 CSF1R CSF2RA CSF2RB CSF3 CSF3R CSNK1A1 CSRP3 CST7 CTNNBIP1 CTR9 CTSC CTSG CUEDC2 CUL3 CX3CL1 CX3CR1 CXCL1 CXCL12 CXCL13 CXCL2 CXCL3 CXCL5 CXCL6 CXCL8 CXCL9 CXCR2 CXCR3 CXCR4 CXCR5 CYBA CYLD CYP19A1 CYP26B1 CYSLTR1 DAB2IP DAGLA DAGLB DCST1 DDX3X DEFB114 DHX33 DHX9 DICER1 DNAJA3 DNASE1 DNASE1L3 DOK1 DPEP1 DPP9 DROSHA DSG2 DUOX1 DUOX2 DUOXA1 DUOXA2 DUSP10 EBI3 ECM1 EDA EDA2R EDAR EDN1 EDN2 EDNRB EGR1 EIF2AK1 EIF2AK2 EIF4E2 EIF5A ELANE ELF3 ELF4 ELP6 ENPP3 EPG5 EPHA2 EPHB2 EPO EPOR EREG ESR1 ETS1 EXT1 EXTL3 EZH2 F11R F12 F2 F2R F2RL1 F3 F8 FADD FADS2 FAM114A1 FAM3C FAM76B FANCA FANCD2 FAS FASN FBXL2 FBXO21 FCER1A FCER1G FCGR2A FCGR3B FCHSD1 FEM1A FER FFAR2 FFAR4 FGR FKRP FLT3 FN1 FNDC4 FOLR2 FOS FOSL1 FOSL2 FOXC1 FOXF1 FOXO3 FOXP1 FOXP3 FPR1 FURIN FXR1 FYN FZD4 GAS6 GATA3 GFI1 GGT1 GGT5 GHR GHSR GIGYF2 GNAS GPR108 GPR32 GPR35 GPR68 GPRC5B GPS2 GPSM3 GPX1 GREM2 GRN GSDMA GSDMB GSDMC GSDMD GSDME GSTP1 GZMA HAVCR2 HAX1 HBA1 HBA2 HBB HCK HCLS1 HDAC4 HDAC5 HDAC9 HGF HIF1A HIPK1 HK1 HLA-DRB1 HLA-E HMGB1 HMGB2 HMOX1 HNRNPA0 HPX HRH1 HRH4 HSPA12A HSPA1A HSPA1B HSPA8 HSPG2 HTR2A HYAL1 HYAL2 HYAL3 IER3 IFI16 IFI27 IFI35 IFIH1 IFITM2 IFITM3 IFNA16 IFNA2 IFNAR1 IFNB1 IFNGR1 IFNGR2 IFNL1 IFNL2 IFNL3 IFNLR1 IFNW1 IGF1 IKBKB IKBKE IKBKG IL10 IL10RA IL10RB IL11 IL11RA IL12RB1 IL12RB2 IL13RA1 IL13RA2 IL15 IL15RA IL16 IL17B IL17C IL17D IL17F IL17RA IL17RB IL17RC IL17RD IL17RE IL17REL IL18R1 IL18RAP IL1A IL1B IL1R1 IL1R2 IL1RAP IL1RAPL2 IL1RN IL2 IL20RA IL20RB IL21 IL21R IL22RA1 IL22RA2 IL23A IL23R IL27 IL27RA IL2RA IL2RB IL3 IL31RA IL33 IL34 IL36B IL36G IL36R IL36RN IL37 IL38 IL3RA IL4 IL4R IL5RA IL6 IL6R IL6ST IL7 IL7R IL9 IL9R ILK INHBA IRAK1 IRAK2 IRAK3 IRAK4 IRF3 IRF5 IRF7 IRGM IRS1 ISG15 ISL1 ITCH ITGAL ITGAM ITGB1 ITGB2 ITGB6 JAGN1 JAK1 JAK2 JAK3 JAM3 JUN KCNJ8 KCNK13 KCNK6 KDM4D KDM6B KIT KLF4 KLKB1 KLRG1 KPNA6 KPRP KRAS KRT16 KRT18 KRT8 LACC1 LAMP2 LAPTM5 LARGE1 LATS1 LATS2 LBP LCN2 LDLR LEP LEPR LETMD1 LGALS1 LGALS2 LGALS9 LIAS LIFR LILRA1 LILRA2 LILRA4 LILRB1 LILRB4 LILRB5 LIMS1 LIPA LOXL3 LPCAT3 LPL LRFN5 LRP1 LRP8 LRRK2 LSM14A LTA LTB4R LY86 LY96 LYN LYZ MAP2K3 MAP3K20 MAP3K7 MAP3K8 MAPK1 MAPK13 MAPK14 MAPK3 MAPK7 MAPK8 MAPK9 MAPKAPK2 MAPT MARK4 MAS1 MAVS MBL2 MCPH1 MDK MED1 MEFV METRNL METTL3 MFHAS1 MGLL MGST2 MIB2 MIMS2 MKKS MKRN2 MMP12 MMP25 MMP26 MMP3 MMP8 MMP9 MPL MST1R MT3 MTOR MUL1 MVK MX1 MYD88 NAGLU NAIP NAMPT NAPEPLD NCF1 NCR3 NDFIP1 NDP NDST1 NEK7 NFAM1 NFATC3 NFATC4 NFE2L1 NFE2L2 NFKB1 NFKBIA NFKBIB NFKBIZ NFX1 NINJ1 NKG7 NKIRAS1 NKIRAS2 NLRC3 NLRC4 NLRC5 NLRP1 NLRP10 NLRP11 NLRP12 NLRP13 NLRP14 NLRP2 NLRP2B NLRP3 NLRP4 NLRP5 NLRP6 NLRP7 NLRP8 NLRP9 NLRX1 NMI NOD1 NOD2 NOS2 NOTCH1 NOTCH2 NOX1 NOX4 NPY NPY5R NR1D1 NR1D2 NR1H2 NR1H3 NR1H4 NR2C2 NR3C1 NR4A1 NR5A2 NRDC NSMAF NT5E NUMBL NUPR1 OAS1 OASL ODAM OGT OLR1 ORM2 OSM OSMR OTOP1 OTUD4 OTULIN OXSR1 P2RX1 P2RX7 P4HB PADI2 PAFAH1B1 PALM3 PARK7 PARP14 PARP9 PBK PBXIP1 PDCD4 PDE2A PDGFB PELI3 PF4V1 PGLYRP1 PGLYRP2 PIAS3 PIAS4 PIK3AP1 PIK3CD PIK3CG PIK3R1 PJA2 PLA2G10 PLA2G2A PLA2G2D PLA2G2E PLA2G3 PLA2G4C PLA2G7 PLAA PLCB1 PLCG1 PLCG2 PLD3 PLD4 PLGRKT PLK2 PLP1 PLP2 PLSCR1 PLVAP PNMA1 POLB POMGNT1 POMT2 PPARA PPARD PPARG PPBP PPP1R13L PPP2CB PRCP PRDX5 PRKACA PRKCA PRKCD PRKCQ PRKCZ PRKD1 PRKN PRLR PROC PROK2 PSEN1 PSG9 PSMA1 PSMA6 PSMB4 PSTPIP1 PTAFR PTGDR PTGER1 PTGER2 PTGER3 PTGES PTGFR PTGIR PTGIS PTGS2 PTK2B PTN PTPN1 PTPN11 PTPN2 PTPN22 PTPN6 PTPRC PTPRJ PXDN PXK PYCARD RAB44 RAC1 RAF1 RASGRP1 RB1 RBM15 RBM47 RBPJ REL RELA RELB RFFL RHBDD3 RHBDF2 RHEX RICTOR RIPK1 RIPK2 RNF113A RNF185 ROBO1 RORA RPS19 RPS6KA4 RPS6KA5 RRAGA RTN4 S100A12 S100A9 S1PR3 SAA1 SAMHD1 SBNO1 SBNO2 SCG2 SCGB1A1 SCN11A SCNN1B SCUBE1 SCYL1 SCYL3 SELENOS SELP SEMA7A SERPINA1 SERPINE1 SERPINF2 SETD4 SETD6 SH2B2 SH2B3 SHARPIN SHPK SIGIRR SIGLEC1 SIGLEC10 SIN3A SIRPA SIRT1 SIRT2 SLAMF1 SLAMF8 SLC11A1 SLC18A2 SLC1A1 SLC27A1 SLC39A8 SLIT2 SLIT3 SMAD1 SMAD3 SMAD4 SMO SMPDL3B SNAP23 SNCA SNX4 SNX6 SOCS2 SOCS3 SOCS4 SOD1 SP100 SPATA2 SPHK1 SPI1 SPPL2A SPPL2B SRC ST18 STAB1 STAP1 STARD7 STAT1 STAT2 STAT3 STAT4 STAT5A STAT5B STAT6 STK39 STMP1 SYK SYT11 TAB2 TAC1 TAC4 TACR1 TANK TAX1BP1 TBK1 TBKBP1 TBXA2R TCIRG1 TEK TFF2 TFRC THBS1 THEMIS2 THPO TICAM1 TIFA TIPE2 TIRAP TLR1 TLR10 TLR2 TLR3 TLR5 TLR7 TLR8 TMC8 TMED2 TMEM258 TMIGD3 TMSB4X TNF TNFAIP3 TNFAIP6 TNFRSF11A TNFRSF11B TNFRSF13C TNFRSF14 TNFRSF18 TNFRSF19 TNFRSF1A TNFRSF1B TNFRSF25 TNFRSF4 TNFSF11 TNFSF13B TNFSF4 TNIP1 TNIP2 TNIP3 TOLLIP TP53 TP73 TRADD TRAF1 TRAF2 TRAF3 TRAF3IP2 TRAF5 TRAF6 TRAIP TREM2 TRIL TRIM11 TRIM14 TRIM21 TRIM31 TRIM41 TRIM44 TRIM45 TRIM55 TRIM56 TRIM65 TRPV1 TRPV4 TSLP TSPAN18 TSPAN2 TTBK1 TTLL12 TUSC2 TXK TXNDC17 TXNIP TYK2 TYRO3 TYROBP UACA UBE2K UFL1 UGCG ULK1 UMOD UNC13D USP18 USP25 USP27X USP29 USP50 VAMP2 VAMP3 VAMP7 VAMP8 VCAM1 VPS13A VPS35 VPS54 VRK2 WBP1L WFDC1 WNK1 WNK4 WNT5A XCL1 XCR1 XIAP YAP1 YES1 YTHDF2 YTHDF3 ZBP1 ZC3H12A ZC3H15 ZDHHC1 ZDHHC12 ZDHHC5 ZDHHC9 ZEB2 ZFP36 ZNF580 ZNF675 ZP3
